Source: Rummagene, which extracts columns of genes from supplementary tables. Genes are given as human symbols even where the study used another organism, and not in the table's order.

Genes (16): CSF2, CXCL11, CXCL9, DEXI, EMCN, ENO1, FAS, FLRT2, FN1, GAPDH, GDNF, GSTT1, HARS1, HSPB1, ICAM1, IFNG
Column: DataSheet1.pdf-1-Collagen_VI

Genes (14): ADGRL1, KRT18, KRT8, LGALS3, LGALS8, LMNA, NUCLEOLIN, P2RY11, PECR, PLA2R1, PRKCH, PRKCZ, PTPRO, ROR1
Column: DataSheet1.pdf-2-IL-21

Genes (10): SNRPB2, SNRPN, SSB, STAT6, TG, TUBA1B, TUBB, VCL, VEGFA, VIM
Column: DataSheet1.pdf-3-SHC3

Genes (7): ADGRL1, APOL2, EMCN, GSTT1, HARS1, LGALS8, TUBA1B
Column: DataSheet1.pdf-9-Unnamed_0

Paper: PMC12378050
